Paper: PMC10319319
Source: Rummagene, which extracts columns of genes from supplementary tables. Genes are given as human symbols even where the study used another organism, and not in the table's order.

Column: mmc4.xlsx-Table_S4_Brain-Specific_DEPs-Genes
Caption: Note: Convert the Excel file “**Table S4**  Table S4. Brain-specific DEPs, related to step 18 and Figure 3B
Genes (899): AASS ABAT ABCA2 ABCB1 ABCB7 ABCD2 ABCD4 ABCG2 ABI2 ACAA1 ACAD11 ACAD8 ACOT13 ACOT8 ACOX2 ACSBG1 ACSL6 ACSS3 ACYP2 ADAM22 ADCY2 ADCY8 ADCYAP1R1 ADD1 ADD2 ADD3 ADGRG1 ADGRL1 ADGRL3 AFAP1 AFG1L AGAP1 AGK AGPAT5 AHCYL1 AHCYL2 AK1 AK4 AK5 ALDH1L1 ALDH4A1 ALDH5A1 ALDH6A1 ALDH7A1 ALDOC ALG9 AMER2 AMPH AMT ANK2 ANKFY1 ANKMY2 ANKRD45 ANO8 ANXA1 AP3B2 AP3S2 APC APOE AQP1 AQP4 ARHGAP23 ARHGAP32 ARHGAP44 ARHGAP5 ARHGEF25 ARPC1A ARSD ARVCF ASAP3 ASB3 ASB6 ASNS ASPNAT ASRGL1 ASTN2 ATL1 ATP11A ATP1A1 ATP1A2 ATP1A3 ATP1B1 ATP1B2 ATP2B1 ATP2B2 ATP2B3 ATP2B4 ATP4A ATP6V1E1 ATP6V1G2 ATXN10 B4GAT1 BAALC BAIAP2 BASP1 BBOX1 BBS1 BBS2 BBS5 BBS9 BCAN BCAP29 BCAP31 BCHE BDH2 BICD1 BORCS7 BRAF BRSK2 BSG BTN2A1 BTN3A3 C2orf72 C2orf76 C5AR1 CAB39L CADM1 CADM2 CADM3 CADM4 CALCOCO2 CAMK2A CAMK2B CAMK2D CAMK2G CAMKK1 CAMKV CAMLG CAND2 CANX CAP2 CAPN5 CASK CASKIN1 CBR1 CCDC157 CCDC85C CCDC9B CCL2 CCN1 CCN2 CD200 CD44 CD9 CD99 CD99L2 CDC42EP1 CDC42EP4 CDH2 CDH4 CDK4 CDK5 CELF1 CEND1 CERS1 CFAP418 CFL2 CHDH CHI3L1 CHI3L2 CHL1 CHN1 CISD1 CKAP5 CKB CLCN2 CLCN6 CLCN7 CLDN11 CLIC4 CLIP2 CLTB CMTM4 CNKSR2 CNN3 CNOT4 CNP CNPY4 CNTN1 CNTN2 CNTNAP1 COA1 COBL COLEC12 COLGALT2 CORO2B CPLX1 CPLX2 CPNE4 CPNE5 CPNE6 CRACD CRAT CRB2 CRMP1 CROT CRPPA CRYAB CRYM CRYZ CSNK1E CSRP1 CST3 CTDSP2 CTNNA2 CTNNB1 CTNND2 CTSL CTTNBP2 CTU1 CXADR CXCL16 CXCL3 CXCL8 CXCR4 CYP2J2 CYP2U1 CYP4F11 D2HGDH DAAM2 DAB2IP DAGLA DBN1 DCLK1 DCLK2 DCTN1 DCUN1D3 DCX DDAH1 DDR1 DDX19A DECR2 DENND5A DGKQ DGLUCY DHRS13 DHRSX DIRAS2 DLG2 DLG4 DMAC2L DMWD DMXL2 DNAAF5 DNAJA2 DNAJC5 DNAJC6 DNASE1 DNM1 DNM1L DNM3 DOCK4 DPM3 DPP10 DPP6 DPP8 DPY19L1 DPYSL2 DPYSL3 DPYSL5 DST DTNA DTX3 DYNC1H1 DYNC1I1 DYNC2H1 DYNLT3 ECI2 EGFR EHD3 EHMT1 EME1 ENDOD1 ENPP6 ENTPD2 EPB41L1 EPB41L2 EPB41L3 EPHA4 EPM2AIP1 EPN3 ERMN ETNK2 EXD2 F3 FABP3 FABP7 FADS2 FAHD2A FAIM FAIM2 FAM120C FAM169A FAM171A2 FAM221A FAM234B FARP1 FBXL20 FBXO41 FCGR1A FDXR FEZ1 FGF1 FHL3 FLNC FMN2 FMNL2 FN3K FOS FOSB FPR1 FSD1 FSD1L FXYD1 FXYD6 FZD7 GABARAPL1 GABARAPL2 GABBR1 GABBR2 GALC GAMT GAN GAP43 GATC GATM GDA GDAP1 GDAP1L1 GDI1 GFAP GJA1 GLIPR2 GLUL GMPR GNA11 GNA12 GNA13 GNAO1 GNAS GNAZ GNB1 GNB2 GNB5 GNG12 GNG3 GNG7 GNPAT GPC1 GPC5 GPD2 GPM6A GPM6B GPR37L1 GPRC5B GPRIN1 GPT2 GRAMD2B GRIA1 GRIA2 GRIA3 GRIN1 GRM3 GSDME HACD3 HACD4 HDAC11 HEATR5A HECTD4 HEPACAM HIP1R HLA-DRB1 HMOX1 HNMT HOGA1 HPCAL4 HRH1 HSD17B12 HSD17B4 HSPA2 HSPA4L HSPB8 ICAM1 IDH2 IDH3B IFT81 IGDCC4 IGF2BP2 IGF2BP3 IGSF1 IGSF21 IGSF8 IL17B IL1RAP IMMT INA IP6K1 ISCA1 ITFG1 ITFG2 ITGA2 ITGA3 ITGAV ITGB8 ITM2C ITPKB ITPR2 IVD IVNS1ABP JAM2 JAM3 JUN KALRN KANK1 KAZN KBTBD11 KBTBD2 KCND3 KCNJ10 KCNN2 KCNN3 KCTD21 KCTD7 KHDRBS3 KIAA0513 KIF1A KIF21A KIF5A KIF7 KLHL42 L3HYPDH LAMC3 LANCL2 LARS2 LCMT2 LGI1 LIN7C LINGO1 LLGL1 LONP2 LPAR1 LPIN2 LRIG1 LRPAP1 LRRC4B LRRC73 LRRN1 LSAMP LY6H LYRM7 LZTFL1 MACF1 MACROH2A2 MAFF MAG MAGI1 MAGI2 MAOB MAP1A MAP1B MAP1LC3A MAP2 MAP4 MAP4K4 MAP6D1 MAPK1 MAPK8IP3 MAPK9 MAPRE2 MAPRE3 MAPT MARCKS MARCKSL1 MARK1 MBOAT2 MBP MCC MCCC1 MCUR1 MED22 METTL2B MGARP MICALL2 MID1 MINDY4 MLC1 MLF2 MOG MPDZ MRAS MREG MSI1 MSI2 MT3 MTA1 MTCH1 MTCL3 MTSS2 MTTP MYEF2 MYH10 MYH14 MYO5A NACAD NADK2 NAMPT NAPB NAPEPLD NAPG NAT14 NAXD NCAM1 NCAM2 NCAN NCDN NCKAP1 NCS1 NDRG2 NDRG4 NEBL NEFH NEFL NEFM NEIL2 NES NFASC NFIX NGEF NGFR NHS NHSL1 NIPSNAP2 NKAIN3 NLRC3 NOVA2 NPAS3 NPEPL1 NPTN NPTX1 NPTXR NRGN NRXN1 NSF NT5DC3 NT5E NTM NTN1 NTRK2 NTRK3 NUDT12 NUDT4 NUDT6 NUMBL OBSCN OGDHL OGFRL1 OLFM1 OLFM2 OMG OPALIN OPCML OSBPL6 OVCA2 OXCT1 OXTR P2RY12 PACSIN1 PAFAH1B1 PALM PARD3B PBX1 PBXIP1 PC PCDH9 PCDHGC3 PCNX2 PCP4 PCSK1N PCYOX1L PDE4B PDPN PDZD11 PEX10 PEX14 PEX5L PFKFB2 PFKM PFN2 PGBD5 PGM2L1 PHACTR1 PHF24 PHGDH PHKA1 PHKG1 PHLDA3 PHYHD1 PHYHIP PHYHIPL PIK3CB PIP4K2B PIP4K2C PIPOX PITPNC1 PKM PLAUR PLCB1 PLCD1 PLCD3 PLD2 PLEC PLEKHA5 PLIN2 PLP1 PLSCR4 PLTP PLXNA1 PLXNA3 PLXNA4 PLXNB3 PMP2 POFUT2 POLRMT POMT2 PON2 POU3F2 PPFIA2 PPFIA3 PPIL1 PPM1E PPP1R1B PPP2R5E PPP3CA PRAM1 PREPL PREX1 PRKCA PRKCG PRNP PRODH PRPF40B PRRT2 PRUNE2 PRXL2B PSAT1 PSD2 PSD3 PSPH PTBP2 PTDSS2 PTPN11 PTPRD PTPRN PTPRZ1 PTX3 PXMP4 PYGB PYGM QKI RAB23 RAB27A RAB28 RAB29 RAB31 RAB3A RAB3C RAB3IP RALA RAP1GAP RAP2A RBM28 RCAN1 RCC1L RDH11 RDX RFTN2 RGN RGS12 RGS6 RGS7 RHBDD2 RHEB RIDA RIN1 RND3 RNF170 ROGDI RPH3A RPL29 RPS4Y1 RPS6KA2 RRAD RRAGD RRAS2 RTN1 RTN3 RUFY3 S100A6 S100B S1PR1 SALL1 SALL2 SARM1 SBF2 SCARA3 SCD5 SCIN SCRN1 SDC2 SDE2 SDSL SEC14L2 SEPTIN11 SEPTIN2 SEPTIN3 SEPTIN4 SEPTIN5 SEPTIN7 SEPTIN8 SERAC1 SERPINE1 SERPINE2 SESN2 SFXN5 SH3BP2 SH3BP5L SH3GL2 SH3PXD2B SIK2 SIPA1L1 SIPA1L2 SIRPA SIRPB1 SIRT2 SLAIN1 SLC12A5 SLC12A7 SLC12A9 SLC15A2 SLC16A1 SLC16A2 SLC17A7 SLC18B1 SLC1A2 SLC1A3 SLC1A4 SLC20A2 SLC22A5 SLC25A12 SLC25A18 SLC25A22 SLC25A25 SLC25A53 SLC29A2 SLC35F1 SLC39A6 SLC3A2 SLC41A3 SLC44A1 SLC4A4 SLC4A8 SLC6A1 SLC6A11 SLC6A17 SLC6A9 SLC7A11 SLC7A5 SLC8A2 SLC9A6 SMARCD3 SMPD3 SNAP25 SNCA SNTA1 SORD SORL1 SOX2 SPARC SPART SPECC1 SPIN1 SPIRE1 SPP1 SPRED1 SPRY2 SPTAN1 SPTBN1 SPTBN2 SRCIN1 SRGAP1 SRGAP2 SRGN SRI SRR STK11 STK32C STK33 STON2 STRADA STX12 STX1A STX1B STX2 STXBP1 SUGCT SUGP2 SULT4A1 SV2A SV2B SYN2 SYN3 SYNGR1 SYNGR3 SYNJ1 SYNM SYNPO SYNPR SYP SYT1 SYT11 SYT7 TAF1 TAGLN3 TANC2 TANGO6 TAX1BP1 TAX1BP3 TBCB TCEAL6 TFPI2 TIMM44 TMEM132A TMEM132E TMEM163 TMEM222 TMEM231 TMEM38B TMOD1 TMOD2 TMT1A TMT1B TMX2 TNIK TNPO2 TNR TOPBP1 TPPP TPPP3 TPST1 TRAF7 TRAPPC1 TRIM2 TRIM47 TRIM9 TSFM TSPAN6 TTC21B TTC7B TTC8 TTPAL TTYH1 TTYH2 TUBA1A TUBAL3 TUBB TUBB2A TUBB2B TUBB3 TUBB4B TUBB6 TUSC2 TYROBP UCHL1 UNC13A UNC13B UPP1 UPRT USP42 VAMP2 VGF VSNL1 WARS2 WASF1 WASF3 WDR24 WDR35 WDR54 WFS1 WIPF2 WWOX YPEL5 YWHAE ZBTB20 ZBTB35 ZFP36 ZFP36L1 ZFX ZNF592 ZSCAN18

Column: mmc5.xlsx-Table_S5_Breast-Specific_DEPs-Genes
Caption: Note: Convert the Excel file “**Table S5**  Table S5. Breast-specific DEPs, related to step 18 and Figure 3C
Genes (631): A1BG A2M ABI3BP ABT1 ACAP1 ACTG2 ADA ADCY9 AEBP1 AFM AGA AGR2 AHNAK AHSG AKR1C2 ALB AMBP ANG ANGPTL2 ANKRD13A ANKRD36C ANKRD44 ANKRD52 ANKZF1 ANTXR2 ANXA11 ANXA2 AOC3 AOX1 AP1G2 APCS APEH APOA1 APOA2 APOB APOC1 APOC3 APOH APOL1 APOM ARHGAP4 ARHGAP45 ARHGAP9 ARHGDIB ARHGEF1 ARNT ARPC1B ASPN ATP2A3 AZU1 B4GALT1 BACC1 BAK1 BAZ1A BCCIP BCL11B BCL3 BGN BIN2 BSDC1 BST1 BTF3 C1orf35 C2 C3 C4A C4BPA C5 C6 C7 C8A C8B C8G C9 CALD1 CALHM6 CASP10 CASP4 CAV1 CAV2 CAVIN1 CAVIN3 CBLB CCDC146 CCDC43 CCDC82 CCL19 CD2 CD207 CD22 CD247 CD2AP CD36 CD37 CD3D CD3E CD3G CD4 CD46 CD48 CD5 CD6 CD74 CEACAM1 CFB CFD CFH CFHR1 CFHR5 CGAS CHKB CHODL CHRAC1 CILP CLDN3 CLEC3B CLPP CNN1 CNNM2 COL12A1 COL14A1 COL15A1 COL18A1 COL1A1 COL1A2 COL2A1 COL3A1 COL5A1 COL5A2 COL6A1 COL6A2 COL6A3 COL6A6 COL8A1 CORO1A COXFA4 CP CPA3 CPB2 CRABP2 CREB1 CRIP1 CRLF3 CTDSPL2 CTSC CTSG CTSS CTSZ CUTC CWF19L1 CXCL12 CYB5A CYGB CYP4X1 CYP7B1 DAB2 DAP DAPK3 DCAF10 DCN DCTN3 DCTPP1 DEF6 DGKA DHCR24 DICER1 DNAJC9 DOCK11 DOCK2 DOK2 DPP3 DPP4 DPT DSG2 DUSP23 DYSF EBP ECHDC3 EFEMP2 EHBP1L1 EHD2 ELF1 ELN ELOVL1 ELP4 EMILIN1 ENDOG ENTPD1 ERAP2 ESR1 ESYT1 ESYT2 EVL EXOC3L4 EXOSC1 F12 F13A1 F2 F9 FABP4 FAH FAM107B FAT3 FBLIM1 FBLN1 FBLN2 FBN1 FBP1 FCGR2B FCGRT FCHO2 FDPS FERMT3 FGA FGB FGD2 FGD3 FGG FGL2 FHL2 FKBP11 FLI1 FLNB FN1 FNBP1 FOLR2 FOXO1 GALNT6 GALNT7 GC GCHFR GFRA1 GHITM GIMAP4 GIMAP5 GIMAP7 GIMAP8 GLRX GLS GMFG GMPPA GOLGA5 GOLPH3 GPAT3 GPR108 GPX3 GRAP2 GRK6 GSDMD GSTM1 GZMA GZMK H1-4 H1-5 H2BC1 H2BC11 H2BC5 HAAO HBZ HCLS1 HDAC1 HEBP2 HERPUD1 HGH1 HID1 HK3 HLA-DMB HLA-DOA HLA-DQA1 HLA-DQB1 HMCES HMCN1 HMGB2 HMGN1 HOOK1 HP HPX HRG HSPG2 HTATIP2 ICAM3 IDO1 IFI35 IGFBP5 IGSF3 IGSF6 IKZF1 IKZF3 IL16 IMPDH1 ING4 INPP4B INPP5B INTS2 IRAG2 IRF6 IRF8 ISG20 ISLR ISYNA1 ITGA1 ITGAL ITIH1 ITIH2 ITIH3 JAK3 KANK2 KDELR2 KDM4B KIAA1217 KLF13 KLKB1 KMO KNG1 KRT18 LACTB LAMA3 LAMB1 LAMP3 LAT2 LBP LCK LCP1 LDB3 LENG1 LGMN LIG1 LILRB5 LIMD1 LIMD2 LIME1 LIPA LMOD1 LPP LPXN LRBA LRG1 LRRFIP1 LSM6 LSP1 LSR LTBP1 LTBP2 LTBP4 LUM LXN LYZ MACO1 MAGED1 MAN1A1 MANF MAP3K2 MAP4K1 MAPK13 MAX MBOAT1 MEF2D MFAP2 MFAP5 MFGE8 MGMT MICU2 MIDEAS MLKL MME MMP19 MMP2 MMRN1 MMRN2 MOB3A MORC3 MPEG1 MPO MRC1 MRGPRF MRPL14 MRPL2 MRPL53 MRPS33 MRPS6 MSL3 MSRB3 MT-CO3 MXRA5 MYH11 MYL6 MYLK MYO1B MYO1C MYO1G MYO5B MYO7A MZB1 NAAA NBEAL2 NCAPG2 NCBP3 NDRG1 NEK7 NFATC2 NFATC2IP NFKB2 NFXL1 NHSL2 NID2 NNMT NOL10 NOLC1 NOS3 NRP1 NSD3 NSMCE4A NT5DC1 NTAN1 NUAK1 NUCB2 NUDT5 OARD1 OGN OLFML3 ORM1 ORM2 OSBPL10 PALM2AKAP2 PAPLN PAPSS2 PARP14 PAXX PCOLCE PDCD4 PDK1 PDLIM1 PDLIM7 PDXDC1 PFN1 PGLYRP2 PHACTR2 PHF11 PHF8 PHKG2 PIK3CD PLEK PLEKHF1 PLEKHF2 PLEKHO1 PLG PLIN1 PLS1 PLVAP PMF1 PODN PON1 POSTN PPFIBP2 PPIC PPP1R12B PPP4C PRELP PRF1 PRIM2 PRKCD PROCR PRRT3 PRSS8 PSD4 PSMB10 PSME2 PSME4 PSTPIP1 PSTPIP2 PTBP3 PTER PTGES PTGIS PTMA PTMS PTPN6 PTPN7 PTPRC PTPRCAP PYCARD QPRT RAB11FIP1 RAB25 RABGAP1L RAC2 RAD1 RARRES2 RASAL3 RASIP1 RBP4 RBP5 RBPMS RCN3 REXO2 RGS14 RIN3 RIPK3 RNASEH2A RNF213 RPIA RPS6KA5 RSBN1 RTN2 RUNX3 RYBP S100A4 SAA4 SCD SCRN2 SDC1 SELENBP1 SELENOH SELENOP SENP7 SEPTIN1 SERPINA1 SERPINA4 SERPINA5 SERPINA6 SERPINB9 SERPINC1 SERPIND1 SERPINF1 SERPINF2 SERPING1 SGCD SGCG SH2D1A SH2D2A SH3BGRL3 SHBG SHMT2 SIGIRR SLC1A5 SLC25A10 SLC25A24 SLC35E1 SLC66A3 SLFN5 SLIT3 SMARCD2 SMC6 SMTN SOD3 SORBS1 SORBS3 SP3 SPAG7 SPCS1 SPP2 SPTBN5 SRPX STAP1 STARD10 STAT2 STAT6 STING1 STK10 STK26 STK4 STMN2 SULT1A1 SUN2 SURF2 SUSD2 SVIL TACC3 TACSTD2 TAGLN TBC1D10C TC2N TCIRG1 TES TF TGFB1I1 TGFBI TGM2 THEMIS TIMP3 TM9SF2 TM9SF3 TMBIM6 TMEM119 TMEM179B TMEM87B TMPO TMSB10 TMSB4X TMX4 TNFAIP8 TNIP2 TNS1 TNS2 TP53I11 TPD52 TPM1 TPM2 TRABD TRAM1 TRARG1 TRMT1L TRPS1 TTC38 TTR TUSC3 TXNDC5 TYMP UIMC1 UNC13D UQCR10 USP48 UVRAG VAMP4 VAMP8 VASP VRK1 VRK3 VTN VWF WAS WDR70 WNT11 XPO6 YIF1B ZAP70 ZC3HAV1L ZCCHC10 ZCCHC8 ZKSCAN2 ZNF207
